Source: Rummagene, which extracts columns of genes from supplementary tables. Genes are given as human symbols even where the study used another organism, and not in the table's order.

Genes (13): SUPT20H, CD82, CDK5RAP1, C9, C4A, C7, MIEN1, POLR3G, NUCLEOLIN, CKLF, C6, C3, PLAC8
Column: srep38956-s5.xls-CoreNet-Supplemental_file_4_The_enriched_biological_process_among_the_network_modules_for_the_pan-_and_core-networks
Caption: Supplemental File 4

Paper: PMC5159811
